Gene lists read by software from the paper's tables and supplementary files (Rummagene). Names were converted to human gene symbols, whatever the organism studied; row order is not kept.

Genes (6): ITGAV, CREG1, HSPD1, CTSB, ZEB2, BCL2L10
Column: Table1.xlsx-Sheet1-Gene

Genes (15): ZNFX1, GAPDH, CREG1, OASL, BCL2L10, MT-CYB, ZEB2, ITGAV, MT-ND1, HSPD1, CTSB, CCL4, IFIT5, IFIH1, MX1
Column: Table2.xlsx-Sheet1-Gene_symbol

Genes (187): MDN1, NUP98, RPL7A, TUFM, NUCKS1, RPS14, RPS2, DNAL1, ATRX, RPL4, RACK1, RPL24, EHBP1, RPL19, CTNNA1, EEF1D, RPL8, RPL22, RPL13, ACAD9, CYP2W1, OXCT1, RPL30, RPLP0, STIM1, LCK, RAB5C, PHB2, RAB5B, YWHAQ, RPS3, MDH1B, RPS15A, RPS20, P4HA1, LMNB2, ATP5MG, KLHL20, TUBB4B, NSF, HSPE1, CKAP4, FNDC1, DNAJC1, COPA, RPL5, SEC22B, RAB1B, RPL31, RPL12, PREX2, MRPL15, SERBP1, SLC25A4, GAPDH, PGRMC2, DDX3X, SPTLC2, SIPA1L1, RAN, RPS3A, SLC25A3, ADD2, HK1, SLC25A13, NUDT16L1, ATP5PB, P4HA2, CPSF6, BCAP31, EFHD1, DDX5, NDUFA10, DKC1, ATP5F1B, ETFDH, GOT2, RPL26L1, FBP2, HADHA, TUBG1, NUCLEOLIN, GSN, RPS25, P4HB, LRRC59, YWHAE, RPL10, RPL23A, RPS4X, ACLY, CTNNB1, RPS27L, HSP90B1, EIF3A, DCTN2, RCN1, CTTN, STXBP1, ALDH18A1, LIMA1, EEF1A1, NDUFS1, NDUFC2, SCAMP2, FRS2, ACAT1, PDIA6, SEC61B, PDHA2, TTC3, UQCRC1, GLUD1, ATP5PO, HSPA5, RPS6, HADH, ATL2, HSPD1, MRPL44, HNRNPH3, PCYT1A, MATR3, CAVIN1, EIF2S3, DYNC1H1, PDIA4, SRSF1, ORC3, CENPA, ANXA2, NDUFS3, RPL23, CLTCL1, DBN1, HSPA9, GLIPR2, PTK2B, HELZ2, PKLR, RPS8, PABPC1, RPL11, MOGS, RPS16, ATAD3B, LASP1, IARS2, LMNA, DARS2, UBXN11, ATP5F1C, RPS27A, VIM, G6PC3, ACO2, RPL35A, SYNCRIP, TMPO, NDUFS7, PDHB, PPP3CA, CS, MYOF, SDHA, SDCBP, MAGT1, LDHA, RAE1, SERPINH1, ACTG2, PHB1, ACTB, RTN4, SPTBN1, SRPRB, FLNB, RPL10A, YWHAG, RPN1, CCDC47, HSD17B10, RAB34, UQCRC2, FUBP3, TPH1, MRPL46
Column: Table4.xlsx-protein-Gene; Table4.xlsx-peptide-Gene

Genes (54): HADH, GLIPR2, RAB1B, SRSF1, DKC1, MRPL15, ATP5F1B, CTTN, NUP98, ALDH18A1, TPH1, RPLP0, RPL26, UQCRC2, HSD17B10, NDUFC2, HSP90B1, EIF2S3, MAGT1, SIPA1L1, ETFDH, PHB1, DDX3X, NUCLEOLIN, RPS3A, SERBP1, ACLY, MDN1, ATP5F1C, GLUD2, PPP3CA, ATAD3B, PDHA2, CCT3, EEF1D, CS, RPS8, PHB2, RPL13, RAE1, HELZ2, LMNA, LIMA1, ATL2, RPN1, HSPE1, RPL22, ATRX, SDHA, COPA, HSPA9, RPS27, STIM1, RPL31
Column: Table4.xlsx-protein-Protein_group_gene

Paper: PMC12867876
